Paper: PMC12142720
Source: Rummagene, which extracts columns of genes from supplementary tables. Genes are given as human symbols even where the study used another organism, and not in the table's order.

Column: MEN-25-e13777-s001.docx-0-Sampling_Method
Genes (5): STS, CS, MAP3K14, MID1, FLT3LG
